Paper: PMC12681178 (part 2 of 3)
Source: Rummagene, which extracts columns of genes from supplementary tables. Genes are given as human symbols even where the study used another organism, and not in the table's order.

Column: 13041_2025_1258_MOESM7_ESM.xlsx-TableS1-Unnamed_3
Genes (2225): AADAT, AAK1, AAMP, AASDH, ABCA12, ABCB11, ABCB6, ABCE1, ABCG2, ABCG5, ABCG8, ABHD18, ABI2, ABRAXAS1, ACAA2, ACADL, ACKR3, ACMSD, ACOX3, ACOXL, ACP1, ACSL1, ACSL3, ACTG2, ACTR1B, ACTR2, ACTR3, ACVR1, ACVR1C, ACVR2A, ACYP2, ADA2, ADAD1, ADAM17, ADAM23, ADAM29, ADAMTS3, ADCY3, ADD1, ADD2, ADGRA3, ADGRF3, ADGRL3, ADH1A, ADH1B, ADH1C, ADH4, ADH5, ADH6, ADH7, ADRA2C, AFAP1, AFF1, AFF3, AFG2A, AFM, AFP, AGA, AGAP1, AGBL5, AGFG1, AGPS, AGXT, AIFM3, AIMP1, AKAIN1, AKAP19, ALB, ALG12, ALK, ALKAL2, ALLC, ALPG, ALPI, ALPK1, ALPK2, ALS2, AMBN, AMER3, AMMECR1L, AMTN, ANAPC10, ANAPC4, ANK2, ANKAR, ANKMY1, ANKRD12, ANKRD17, ANKRD23, ANKRD29, ANKRD30B, ANKRD30BL, ANKRD36, ANKRD36B, ANKRD36C, ANKRD37, ANKRD39, ANKRD44, ANKRD50, ANKRD54, ANKZF1, ANO7, ANTXR1, ANTXR2, ANXA10, ANXA3, ANXA4, ANXA5, AOX1, AP1AR, AP1B1, AP1S3, APBB2, APCDD1, APELA, APLF, APOB, APOBEC3B, APOBEC3H, APOL1, APOL4, APOL6, AQP12A, AQP12B, AQP4, ARAP2, ARFIP1, ARHGAP10, ARHGAP15, ARHGAP24, ARHGAP25, ARHGAP28, ARHGEF33, ARHGEF38, ARHGEF4, ARK2C, ARK2N, ARL4C, ARL5A, ARL6IP6, ARL9, ARLN, ARMC9, ARPC2, ARSA, ART3, ARVCF, ASAP2, ASB1, ASB18, ASB5, ASCC2, ASIC4, ASNSD1, ASPNAT, ASTL, ASXL2, ATAD2B, ATF2, ATG16L1, ATG4B, ATG9A, ATIC, ATL2, ATOH1, ATOH8, ATP10D, ATP5F1A, ATP5MC3, ATP5ME, ATP6V1B1, ATP6V1C2, ATP8A1, ATP8B1, ATP9B, ATRAID, AUP1, B3GALT1, B3GNT2, B3GNT7, BABAM2, BANK1, BARD1, BAZ2B, BBS12, BBS5, BBS7, BCL11A, BCL2, BCL2L11, BCL2L13, BCR, BCS1L, BDH2, BEND4, BID, BIK, BIN1, BLOC1S4, BLTP1, BMP10, BMP2K, BMP3, BMPR1B, BMPR2, BOD1L1, BOD1L2, BOK, BOLA3, BOLL, BPIFC, BST1, BTC, BZW1, C18orf32, C18orf54, C18orf63, C1D, C1GALT1C1L, C1QL2, C1QTNF6, C1QTNF7, C22orf15, C22orf31, C22orf42, C2orf42, C2orf66, C2orf68, C2orf69, C2orf72, C2orf76, C2orf78, C2orf80, C2orf92, C4orf17, C4orf33, C4orf36, C4orf46, C4orf50, C4orf51, C4orf54, CAB39, CABIN1, CABP7, CABS1, CACNA1I, CACNB4, CACNG2, CAD, CALCRL, CALM2, CAMK2D, CAMKMT, CAPG, CAPN10, CAPN13, CAPN14, CARD10, CARF, CASP10, CASP3, CASP6, CASP8, CATIP, CATSPERT, CAVIN2, CBR4, CBX6, CBX7, CBY1, CC2D2A, CCBE1, CCDC102B, CCDC110, CCDC116, CCDC117, CCDC121, CCDC134, CCDC138, CCDC141, CCDC142, CCDC148, CCDC149, CCDC150, CCDC157, CCDC158, CCDC178, CCDC68, CCDC74A, CCDC74B, CCDC85A, CCDC88A, CCDC93, CCKAR, CCL20, CCNA2, CCNG2, CCNI, CCNT2, CCSER1, CCT4, CCT7, CD207, CD28, CD38, CD8A, CD8B, CDCA7, CDH19, CDH2, CDH20, CDH7, CDK15, CDK5R2, CDKL2, CDKL4, CDKN2AIP, CDPF1, CDS1, CEBPZ, CEBPZOS, CECR2, CELF4, CELSR1, CENPA, CENPC, CENPE, CENPM, CENPO, CENPU, CEP135, CEP192, CEP44, CEP68, CEP76, CERKL, CERS6, CFAP184, CFAP210, CFAP221, CFAP299, CFAP36, CFAP53, CFAP65, CFAP97, CFAP99, CFC1, CFC1B, CFI, CFLAR, CGREF1, CHAC2, CHCHD5, CHEK2, CHKB, CHMP1B, CHMP3, CHN1, CHPF, CHRNA1, CHRNA9, CHRND, CHRNG, CHST10, CHST9, CIAO1, CIB4, CIDEA, CIMAP1B, CIMIP2C, CIMIP4, CIMIP5, CIMIP6, CIRSR, CISD2, CKAP2L, CLASP1, CLCN3, CLDN24, CLDN5, CLEC4F, CLGN, CLHC1, CLIP4, CLK1, CLNK, CLOCK, CLRN2, CLTCL1, CLUL1, CMKLR2, CMPK2, CNDP1, CNGA1, CNGA3, CNNM3, CNNM4, CNOT11, CNOT6L, CNOT9, CNPPD1, CNRIP1, CNTNAP5, COA5, COBLL1, COL25A1, COL3A1, COL4A3, COL4A4, COL5A2, COL6A3, COLEC11, COLEC12, COMMD1, COMT, COPS7B, COPS8, COPS9, COQ10B, COQ2, CORIN, COX18, COX7A2L, COX7B2, CPE, CPEB2, CPLX1, CPLX4, CPO, CPS1, CPSF3, CPT1B, CPZ, CREG2, CRELD2, CRIM1, CRIPT, CRKL, CROCC2, CRYBA2, CRYBA4, CRYBB1, CRYBB3, CRYGA, CRYGB, CRYGC, CRYGD, CSDC2, CSF2RB, CSN2, CSN3, CSNK1E, CSRNP3, CTAGE1, CTBP1, CTDP1, CTDSP1, CTLA4, CTNNA2, CUL3, CWC22, CWH43, CXCL1, CXCL10, CXCL11, CXCL2, CXCL3, CXCL5, CXCL8, CXCL9, CXCR1, CXCR2, CXCR4, CXXC1, CXXC4, CYB5A, CYB5R3, CYBRD1, CYP1B1, CYP20A1, CYP27A1, CYP27C1, CYP2D6, CYP2U1, CYP4V2, CYRIA, CYS1, CYTH4, CYTIP, CYTL1, D2HGDH, DAPL1, DAPP1, DAW1, DBI, DCAF16, DCAF17, DCAF4L1, DCC, DCDC2C, DCHS2, DCK, DCLK2, DCTD, DCTN1, DDIT4L, DDT, DDX1, DDX17, DDX18, DDX60, DDX60L, DEFB131A, DENND6B, DERL3, DES, DGCR2, DGCR6, DGKD, DGKQ, DGUOK, DHRS9, DHX15, DHX57, DIPK1C, DIS3L2, DKK2, DLGAP1, DLX1, DMC1, DMP1, DNAH6, DNAH7, DNAJB14, DNAJB2, DNAJB7, DNAJC10, DNAJC27, DNAJC5G, DNAL4, DNER, DNPEP, DOCK10, DOK1, DOK6, DPP10, DPP4, DPY30, DPYSL5, DQX1, DRC1, DRC11, DRG1, DRICH1, DSEL, DSG2, DSG4, DTHD1, DTNB, DTYMK, DUSP11, DUSP18, DUSP19, DUSP28, DYM, DYNC1I2, DYNC2LI1, DYSF, E2F6, ECEL1, ECRG4, EDAR, EDNRA, EFCAB6, EFEMP1, EFHD1, EFR3B, EGF, EGR4, EHBP1, EHD3, EIF2AK2, EIF2AK3, EIF2B4, EIF3D, EIF3L, EIF4E, EIF4E2, EIF4ENIF1, EIF5B, EIPR1, ELAC1, ELF2, ELFN2, ELMOD3, ELOA2, ELOVL6, EMCN, EMID1, EMILIN1, EML4, EML6, EMX1, EN1, ENAM, ENOPH1, ENPEP, ENPP6, ENTHD1, EP300, EPAS1, EPB41L3, EPB41L5, EPC2, EPCAM, EPG5, EPGN, EPHA4, EPHA5, ERBB4, ERCC3, EREG, ERFE, ERICH2, ERLEC1, ERMN, ERVMER34-1, ESPNL, ESS2, ETAA1, ETFDH, ETNPPL, EVA1A, EVC, EVX2, EWSR1, EXOC1, EXOC6B, EXOSC9, F11, FABP1, FABP2, FAHD2A, FAHD2B, FAM110C, FAM114A1, FAM117B, FAM124B, FAM13A, FAM149A, FAM161A, FAM168B, FAM171B, FAM178B, FAM184B, FAM193A, FAM227A, FAM228A, FAM228B, FAM240C, FAM241A, FAM47E, FAM53A, FANCL, FAP, FARP2, FASTKD1, FASTKD2, FAT1, FAT4, FBLN1, FBLN7, FBXL5, FBXO11, FBXO15, FBXO36, FBXO41, FBXO7, FBXO8, FBXW7, FDCSP, FECH, FEV, FEZ2, FGB, FGF2, FGF5, FGFBP1, FGFBP2, FGFR3, FGFRL1, FGG, FHDC1, FHIP1A, FHL2, FIGLA, FIGN, FIP1L1, FKBP1B, FKBP7, FLACC1, FMNL2, FN1, FNDC4, FNIP2, FOSL2, FOXD4L1, FOXN2, FOXRED2, FRAS1, FREM3, FRG1, FRG2, FRYL, FRZB, FSHR, FSIP2, FSTL5, FTCDNL1, FZD5, FZD7, G3BP2, G6PC2, GAB1, GABRA2, GABRA4, GABRB1, GABRG1, GAD1, GAK, GAL3ST2, GALM, GALNT13, GALNT14, GALNT3, GALNT5, GALNT7, GALNTL6, GALR1, GAR1, GAREM2, GAS2L1, GASK1B, GATA6, GATB, GBA3, GBX2, GC, GCA, GCAT, GCC2, GCFC2, GCG, GCKR, GEMIN6, GEN1, GFPT1, GGA1, GGCX, GGT1, GGT5, GGTLC2, GIGYF2, GK2, GK3, GKN2, GLB1L, GLI2, GLRA3, GLRB, GLS, GMCL1, GMPPA, GNB1L, GNLY, GNPDA2, GNRHR, GORASP2, GPAT2, GPATCH11, GPBAR1, GPC1, GPD2, GPN1, GPR148, GPR155, GPR17, GPR35, GPR39, GPR55, GPR75, GPR78, GPRIN3, GRAP2, GRB14, GREB1, GREB1L, GRHL1, GRIA2, GRID2, GRK3, GRK4, GRPEL1, GRSF1, GRXCR1, GSC2, GSTCD, GSTT2, GSX2, GTF3C3, GTPBP1, GTSE1, GUCD1, GUCY1A1, GUCY1B1, GUF1, GULP1, GYPA, GYPC, GYPE, H1-0, H2AZ1, HAAO, HADH, HADHA, HADHB, HAND2, HAUS1, HAUS3, HDAC4, HDHD2, HDHD5, HDLBP, HEATR5B, HECW2, HELQ, HELT, HERC3, HERC5, HERC6, HES6, HGFAC, HHIP, HIBCH, HIC2, HJURP, HK2, HMGB2, HMOX1, HMSD, HMX1, HNMT, HNRNPA3, HNRNPD, HNRNPDL, HNRNPLL, HOPX, HORMAD2, HOXD1, HOXD10, HOXD11, HOXD12, HOXD3, HOXD4, HOXD8, HOXD9, HPCAL1, HPF1, HPGD, HPGDS, HPS4, HPSE, HS1BP3, HS3ST1, HS6ST1, HSBP1L1, HSCB, HSD17B11, HSD17B13, HSPA4L, HSPD1, HSPE1, HTN1, HTN3, HTR2B, HTRA2, HTRA3, HTT, HYCC2, IAH1, IBSP, ICA1L, ICOS, ID1, IDH1, IDUA, IFIH1, IFT172, IFT54, IFT70A, IFT70B, IGFBP2, IGFBP5, IGFBP7, IHH, IKZF2, IL15, IL17RA, IL17REL, IL18R1, IL18RAP, IL1A, IL1B, IL1RN, IL2, IL21, IL2RB, IL33R, IL36A, IL36B, IL36G, IL36R, IL36RN, IL37, IL38, IMMT, IMP4, IMPACT, ING2, ING5, INHA, INHBB, INO80C, INO80D, INPP1, INPP4A, INPP4B, INPP5J, INSIG2, INTS12, INTU, IQCM, IRF2, IRS1, ISX, ITGA4, ITGA6, ITGAV, ITGB1BP1, ITGB6, ITM2C, ITPRID2, ITPRIPL1, ITSN2, IWS1, JADE1, JAKMIP1, JCHAIN, JOSD1, KANSL1L, KANSL3, KATNAL2, KCMF1, KCNE4, KCNF1, KCNG2, KCNG3, KCNH7, KCNIP3, KCNIP4, KCNJ13, KCNJ3, KCNJ4, KCNK12, KCNK3, KCNS3, KCTD17, KCTD18, KCTD8, KDELR3, KDM3A, KDR, KHK, KIAA0232, KIAA0930, KIAA1328, KIAA1671, KIAA2012, KIDINS220, KIF1A, KIF3C, KIF5C, KIT, KLB, KLF11, KLF3, KLF7, KLHL14, KLHL2, KLHL22, KLHL29, KLHL30, KLHL5, KLHL8, KLKB1, KRCC1, KREMEN1, KRTCAP3, KYNU, L3MBTL2, L3MBTL4, LAMA1, LAMA3, LAMTOR3, LANCL1, LAP3, LAPTM4A, LARP1B, LARP7, LCLAT1, LCORL, LCT, LDAH, LDB2, LDLRAD4, LEF1, LETM1, LGALS1, LGALS2, LGALSL, LGI2, LHCGR, LHFPL7, LIAS, LIMCH1, LIMK2, LIMS1, LIMS2, LIN54, LIPG, LIPT1, LMAN1, LMAN2L, LMF2, LNPK, LNX1, LOC124905976, LOC124906010, LONRF2, LOXHD1, LOXL3, LPIN1, LPIN2, LRAT, LRATD1, LRBA, LRIT3, LRP1B, LRP2, LRP2BP, LRPAP1, LRPPRC, LRRC30, LRRC66, LRRC74B, LRRC75B, LRRTM1, LRRTM4, LSM6, LTBP1, LY75, LYAR, LYG1, LYG2, LYPD6, LYPD6B, LZTR1, M1AP, MAB21L4, MAD2L1, MAEA, MAFF, MAIP1, MALL, MALT1, MAML3, MAN2B2, MANBA, MAP2, MAP3K19, MAP3K2, MAP3K20, MAP4K3, MAP4K4, MAP9, MAPK1, MAPK10, MAPK11, MAPK12, MAPK4, MAPK8IP2, MAPRE2, MAPRE3, MARCHF1, MARCHF4, MARCHF7, MARCO, MAT2A, MATN3, MBD5, MBOAT2, MBP, MC2R, MC4R, MC5R, MCAT, MCEE, MCFD2, MCM5, MCM6, MCUB, MDH1, MDH1B, ME2, MED15, MED28, MEI1, MEIS1, MEMO1, MEPE, MERTK, METAP1, METAP1D, METTL14, METTL21A, METTL4, METTL5, METTL8, MEX3C, MFAP3L, MFF, MFNG, MFSD2B, MFSD6, MFSD8, MGARP, MGAT4A, MGAT4D, MGAT5, MGST2, MIB1, MICALL1, MIEF1, MIOX, MITD1, MLPH, MMAA, MMADHC, MMP11, MMRN1, MN1, MND1, MOB1A, MOB1B, MOB4, MOCOS, MOGAT1, MOGS, MOV10L1, MPHOSPH10, MPP4, MPPE1, MPPED1, MPV17, MREG, MRFAP1, MRFAP1L1, MRFAP1L2, MROH2A, MRPL1, MRPL19, MRPL30, MRPL35, MRPL40, MRPL44, MRPL53, MRPS18C, MRPS5, MRPS9, MRTFA, MSANTD1, MSGN1, MSH2, MSH6, MSMO1, MSTN, MSX1, MTA3, MTCL1, MTERF4, MTHFD2L, MTIF2, MTLN, MTMR3, MTNR1A, MTTP, MTX2, MXD1, MXD4, MYH9, MYL1, MYL12A, MYL5, MYO18B, MYO1B, MYO3B, MYO5B, MYO7B, MYOM1, MYOZ2, MYT1L, MZT2A, MZT2B, N4BP2, NAA11, NAA15, NAAA, NAB1, NABP1, NAF1, NAGA, NAGK, NAP1L5, NAT8, NBAS, NBEAL1, NCAPH2, NCK2, NCKAP1, NCKAP5, NCOA1, NDC80, NDNF, NDST3, NDST4, NDUFA10, NDUFA6, NDUFAF7, NDUFB3, NDUFC1, NDUFS1, NDUFV2, NEDD4L, NEFH, NEIL3, NEK1, NELFA, NEMP2, NETO1, NEU2, NEU4, NEURL3, NEUROD1, NEUROG2, NF2, NFE2L2, NFKB1, NFU1, NFXL1, NGEF, NHEJ1, NICOL1, NIF3L1, NIPAL1, NIPSNAP1, NKX1-1, NKX3-2, NKX6-1, NLRC4, NMI, NMS, NMU, NMUR1, NOA1, NOAZFP, NOCT, NOL10, NOL4, NOP14, NOP58, NOSTRIN, NOTO, NPAS2, NPC1, NPFFR2, NPHP1, NPNT, NPPC, NPTXR, NPY1R, NPY2R, NPY5R, NR3C2, NR4A2, NRBP1, NRP2, NRXN1, NSD2, NSG1, NSUN7, NT5C1B, NT5DC4, NTSR2, NUCLEOLIN, NUDT6, NUDT9, NUP35, NUP50, NUP54, NWD2, NXPH2, NYAP2, OBSL1, OCIAD1, OCIAD2, ODAM, ODAPH, ODC1, OLA1, OPRPN, OR6B2, ORC2, ORC4, ORMDL1, OSBP2, OSBPL6, OSM, OST4, OSTC, OTOF, OTOP1, OTOS, OTX1, OXER1, P2RX6, PACRGL, PACSIN2, PAIP2B, PALLD, PANX2, PAPOLG, PAPSS1, PAQR3, PARD3B, PARD6G, PARM1, PARVB, PARVG, PASK, PATZ1, PAX3, PAX8, PCARE, PCBP1, PCDH10, PCDH18, PCDH7, PCGF1, PCGF3, PCYOX1, PDCD1, PDCL2, PDCL3, PDE11A, PDE1A, PDE5A, PDE6B, PDE6D, PDGFB, PDGFC, PDGFRA, PDHA2, PDIA6, PDK1, PDLIM3, PDLIM5, PDS5A, PECR, PELI1, PER2, PES1, PEX13, PEX26, PF4, PF4V1, PFN4, PGAP1, PGCKA1, PGM2, PGRMC2, PHETA2, PHF21B, PHLPP1, PHOSPHO2, PHOX2B, PI4K2B, PIAS2, PICK1, PID1, PIEZO2, PIGF, PIGG, PIGN, PIK3C3, PIK3IP1, PIKFYVE, PIM3, PITPNB, PITX2, PIWIL3, PJVK, PKD2, PKDCC, PKP4, PLA2G12A, PLA2G6, PLA2R1, PLAC8, PLCD4, PLCL1, PLEK, PLEKHA3, PLEKHH2, PLEKHM3, PLGLB1, PLGLB2, PLK4, PLRG1, PLXNB2, PMAIP1, PMS1, PNKD, PNO1, PNPLA5, PNPT1, POLDIP3, POLE4, POLI, POLN, POLR1A, POLR1B, POLR2B, POLR2D, POLR2F, POMC, POTEC, POTEE, POTEF, POTEI, POTEJ, POU3F3, POU4F2, PPA2, PPARA, PPARGC1A, PPAT, PPBP, PPEF2, PPID, PPIG, PPIL2, PPM1B, PPM1F, PPM1G, PPM1K, PPP1CB, PPP1R1C, PPP1R21, PPP1R7, PPP2R2C, PPP3CA, PPP3R1, PPP4R1, PPP6R2, PRADC1, PRDM5, PRDM8, PREB, PREPL, PRKAG3, PRKCE, PRKD3, PRKG2, PRKRA, PRMT9, PROC, PRODH, PROKR1, PROM1, PROM2, PRPF40A, PRR14L, PRR27, PRR30, PRR5, PRSS12, PRSS48, PSAPL1, PSD4, PSMA8, PSMD1, PSMD14, PSME4, PSTPIP2, PTCD3, PTGR3, PTH2R, PTMA, PTPN13, PTPN18, PTPN2, PTPN4, PTPRM, PTPRN, PTRHD1, PUM2, PUS10, PVALB, PXDN, PYURF, QDPR, QPCT, QRFPR, QTMAN, R3HDM1, RAB10, RAB11FIP5, RAB12, RAB17, RAB1A, RAB27B, RAB28, RAB31, RAB36, RAB3GAP1, RAB6C, RABL2A, RABL2B, RAD51AP2, RALB, RALBP1, RAMP1, RAP1GDS1, RAPGEF2, RAPGEF4, RAPH1, RASD2, RASGEF1B, RASGRP3, RASL10A, RASL11B, RASSF6, RBFA, RBFOX2, RBKS, RBM43, RBM44, RBM45, RBM46, RBMS1, RBPJ, RBX1, RCHY1, REEP1, REG1A, REG1B, REG3A, REG3G, REL, RELL1, RESP18, REST, RETREG2, RETSAT, REV1, RFC1, RFTN2, RFX8, RGL4, RGPD1, RGPD2, RGPD4, RGPD8, RGS12, RHBDD1, RHBDD3, RHOB, RHOH, RHOQ, RIF1, RIMBP3C, RIT2, RMC1, RMDN2, RMND5A, RNASEH1, RND3, RNF125, RNF144A, RNF149, RNF150, RNF152, RNF175, RNF181, RNF185, RNF212, RNF215, RNF25, RNF4, RNMT, RNPEPL1, ROCK1, ROCK2, RPE, RPL17, RPL3, RPL31, RPL34, RPL37A, RPL9, RPRM, RPS27A, RPS3A, RPS7, RRH, RRP7A, RSAD2, RSPH14, RTCB, RTKN, RTL10, RTL6, RTN4, RTN4R, RTP5, RTTN, RUFY3, RUFY4, RXFP1, S100P, SACK1F, SAG, SALL3, SAMM50, SANBR, SAP130, SAP30, SATB2, SBF1, SCARB2, SCD5, SCFD2, SCG2, SCLT1, SCLY, SCN1A, SCN2A, SCN3A, SCN7A, SCN9A, SCOC, SCRG1, SCRN3, SCTR, SCUBE1, SDAD1, SDC1, SEC11C, SEC14L2, SEC14L3, SEC14L4, SEC14L6, SEC24B, SEC24D, SEH1L, SEL1L3, SELENOI, SELENOM, SELENOO, SEMA4F, SEPTIN10, SEPTIN11, SEPTIN2, SEPTIN3, SEPTIN5, SERHL2, SERPINB11, SERPINB12, SERPINB13, SERPINB2, SERPINB3, SERPINB4, SERPINB5, SERPINB7, SERPINB8, SERPIND1, SERPINE2, SERTAD2, SESTD1, SETD7, SEZ6L, SF3A1, SF3B1, SF3B6, SFI1, SFRP2, SFXN5, SGCB, SGMS2, SGO2, SGPP2, SGSM1, SGSM3, SH2D6, SH3BP1, SH3BP2, SH3BP4, SH3D19, SH3RF1, SH3TC1, SH3YL1, SHISA3, SHISAL1, SHROOM3, SIGLEC15, SIRAL2, SIX2, SIX3, SKA1, SKOR2, SLAIN2, SLBP, SLC10A4, SLC10A7, SLC11A1, SLC14A1, SLC16A14, SLC16A8, SLC19A3, SLC1A4, SLC20A1, SLC23A3, SLC25A1, SLC25A12, SLC25A17, SLC25A18, SLC25A31, SLC25A4, SLC26A1, SLC2A11, SLC2A9, SLC30A6, SLC30A9, SLC35E4, SLC35F5, SLC35F6, SLC35G4, SLC38A11, SLC39A10, SLC39A8, SLC3A1, SLC40A1, SLC49A3, SLC4A10, SLC4A1AP, SLC4A3, SLC4A4, SLC4A5, SLC5A1, SLC5A4, SLC5A6, SLC5A7, SLC66A3, SLC67A2, SLC75A1, SLC7A11, SLC7A4, SLC8A1, SLC9A2, SLC9A4, SLC9B1, SLC9B2, SLIT2, SMAD1, SMAD2, SMAD4, SMAD7, SMARCA5, SMARCAD1, SMARCAL1, SMARCB1, SMC1B, SMC6, SMCHD1, SMDT1, SMIM14, SMIM21, SMIM31, SMIM43, SMIM45, SMPD4, SMR3A, SMR3B, SMTN, SMYD1, SMYD5, SNAP29, SNCA, SNED1, SNORC, SNRNP200, SNRNP27, SNRPD1, SNRPD3, SNRPG, SNTG2, SNU13, SNX17, SNX25, SOCS5, SOCS6, SOD3, SORCS2, SOS1, SOWAHB, SOWAHC, SOX11, SP100, SP110, SP140, SP140L, SP3, SP5, SP9, SPAG16, SPARCL1, SPATA18, SPATA3, SPATA31H1, SPATS2L, SPC25, SPCS3, SPDYA, SPECC1L, SPEG, SPHKAP, SPMAP2L, SPMIP2, SPOCK3, SPON2, SPP1, SPP2, SPR, SPRED2, SPRY1, SPTBN1, SRBD1, SRD5A3, SREBF2, SRP72, SSB, ST13, ST3GAL5, ST6GAL2, ST8SIA3, ST8SIA5, STAM2, STAMBP, STAP1, STARD6, STARD7, STAT1, STAT4, STATH, STBD1, STEAP3, STIM2, STK11IP, STK16, STK17B, STK25, STK32B, STK36, STK39, STON1-GTF2A1L, STOX2, STPG2, STRADB, STX18, SUCLG1, SULT1B1, SULT1C2, SULT1C3, SULT1C4, SULT1E1, SULT6B1, SUMO1, SUN2, SUPT7L, SUSD2, SYCE3, SYN3, SYNGR1, TAB1, TACC3, TACR1, TACR3, TADA2B, TAF1B, TANC1, TANGO2, TANK, TAPT1, TBC1D1, TBC1D14, TBC1D19, TBC1D8, TBC1D9, TBCK, TBX1, TCF20, TCF23, TCF4, TCF7L1, TCN2, TDO2, TDRD15, TEC, TEF, TET2, TET3, TEX261, TEX44, TFIP11, TFPI, TGFA, TGFBRAP1, TGIF1, TGOLN2, THAP4, THAP6, THAP7, THAP9, THNSL2, THOC1, THOC5, THSD7B, THUMPD2, TIA1, TIFA, TIGD1, TIGD2, TIGD4, TIMCC, TIMM21, TIMP3, TKTL2, TLK1, TLR1, TLR2, TLR3, TLR6, TLX2, TM4SF20, TMA7B, TMBIM1, TMEFF2, TMEM121B, TMEM127, TMEM128, TMEM129, TMEM131, TMEM131L, TMEM144, TMEM150A, TMEM150C, TMEM154, TMEM156, TMEM163, TMEM165, TMEM17, TMEM175, TMEM177, TMEM178A, TMEM18, TMEM182, TMEM184B, TMEM184C, TMEM185B, TMEM191C, TMEM192, TMEM200C, TMEM214, TMEM237, TMEM33, TMEM37, TMEM87B, TMPRSS11A, TMPRSS11B, TMPRSS11D, TMPRSS11E, TMPRSS11F, TMPRSS6, TMSB10, TNFAIP6, TNFRSF11A, TNFRSF13C, TNIP2, TNIP3, TNP1, TNRC6B, TNS1, TOB2, TOGARAM2, TOM1, TOMM22, TOP3B, TP53I3, TPO, TPRKB, TRABD, TRABD2A, TRAK2, TRAPPC11, TRAPPC12, TRAPPC8, TRIB2, TRIM2, TRIM54, TRIM60, TRIM61, TRIML1, TRIML2, TRIOBP, TRIP12, TRMT10A, TRMT2A, TRMT44, TRMT61B, TRPC3, TRPM8, TSGA10, TSHZ1, TSLIG2, TSLIG3A, TSN, TSPAN5, TSPO, TSPYL6, TTC21B, TTC27, TTC28, TTC29, TTC31, TTC32, TTC38, TTC39C, TTC7A, TTL, TTLL1, TTLL12, TTLL4, TTLL8, TTN, TUBA3E, TUBA4A, TUBA8, TUBB6, TUBB8B, TXK, TXN2, TXNDC2, TXNDC9, TXNL4A, TXNRD2, TYMP, TYMS, TYW5, UBA6, UBE2D3, UBE2E3, UBE2F, UBE2K, UBE2L3, UBR3, UBXN2A, UBXN4, UCHL1, UCN, UCP1, UFD1, UFSP2, UGDH, UGGT1, UGP2, UGT1A6, UGT2A3, UGT2B10, UGT2B11, UGT2B15, UGT2B17, UGT2B28, UGT2B4, UGT2B7, UGT8, UNC50, UNC5C, UNC80, UPB1, UPK3A, UPP2, UQCR10, USO1, USP14, USP18, USP37, USP38, USP39, USP40, USP46, USP53, UTP3, UVSSA, UXS1, VAMP5, VAMP8, VAPA, VAX2, VEGFC, VIL1, VIT, VPS54, VRK2, VSNL1, VWA3B, VWC2L, WBP2NL, WDCP, WDFY1, WDFY3, WDPCP, WDR1, WDR12, WDR17, WDR19, WDR33, WDR35, WDR43, WDR54, WDR7, WDR75, WDSUB1, WFS1, WIPF1, WNT10A, WNT6, WNT7B, WWC2, XBP1, XDH, XIRP2, XPNPEP3, XPO1, XRCC5, XRCC6, YES1, YIPF4, YIPF7, YPEL1, YPEL5, YWHAQ, ZAP70, ZAR1, ZBED11, ZBTB49, ZBTB7C, ZC3H15, ZC3H8, ZCCHC2, ZCCHC4, ZDBF2, ZDHHC8, ZEB2, ZFAND2B, ZFP36L2, ZFP42, ZFYVE28, ZGRF1, ZNF141, ZNF142, ZNF24, ZNF280A, ZNF385B, ZNF396, ZNF397, ZNF407, ZNF513, ZNF514, ZNF516, ZNF518B, ZNF519, ZNF521, ZNF532, ZNF638, ZNF70, ZNF721, ZNF732, ZNF74, ZNF804A, ZNF827, ZNG1B, ZNRF3, ZRANB3, ZSCAN30, ZSWIM2

Column: 13041_2025_1258_MOESM7_ESM.xlsx-TableS2-Unnamed_1
Genes (100): ABHD1, ADAMTSL3, AGAP3, AGBL2, AGBL5, AMZ1, ANKRD44, ANKRD54, AP2M1, ARFGAP2, ARHGAP27, BAIAP2L2, BRAT1, CALD1, CENPA, CGREF1, CIB4, CIMIP2C, CLCN2, CNTNAP4, CPSF7, CSRP3, CWH43, CYTH4, DEDD2, DNAJC5G, DPYSL5, EIF2B4, EIF3B, EMILIN1, EML1, EVL, FADS1, FADS2, FEN1, FNDC4, FTH1, GALR3, GCAT, GCKR, GNA12, GOLGA6L4, GTF3C2, H1-0, HEATR5B, HSPD1, HSPE1, INAVA, IQCE, KCNK3, KHK, KRTCAP3, LRRC37A, MADD, MAPRE3, MAPT, MICALL1, MPV17, MROH6, MTCH2, NFE2L2, NRBP1, NUFIP2, OCIAD1, OST4, OTOF, PI4KA, PLCL1, POLR2F, POU5F2, PPM1G, PREB, PSMC3, QPCT, RBM43, RFTN2, RPL22L1, SERPIND1, SF3B1, SH3BP1, SLC16A8, SLC30A3, SLC35F6, SNAP29, SNX17, SNX8, SPATA31H1, SPI1, STRN, TAB2, TAOK1, TCF23, TMEM145, TMEM214, TMEM258, TNIK, TRIM54, TRIOBP, UCN, ZNF512

Column: 13041_2025_1258_MOESM7_ESM.xlsx-TableS2-Unnamed_2
Genes (101): ABHD1, ADAMTSL3, AGAP3, AGBL2, AGBL5, AMZ1, ANKRD44, ANKRD54, AP2M1, ARFGAP2, ARHGAP27, BAIAP2L2, BRAT1, CALD1, CENPA, CGREF1, CIB4, CIMIP2C, CLCN2, CNTNAP4, CPSF7, CSRP3, CWH43, CYTH4, DEDD2, DNAJC5G, DPYSL5, EIF2B4, EIF3B, EMILIN1, EML1, EVL, FADS1, FADS2, FEN1, FNDC4, FTH1, GALR3, GCAT, GCKR, GNA12, GOLGA6L4, GTF3C2, H1-0, HEATR5B, HSPD1, HSPE1, ID1, INAVA, IQCE, KCNK3, KHK, KRTCAP3, LRRC37A, MADD, MAPRE3, MAPT, MICALL1, MPV17, MROH6, MTCH2, NFE2L2, NRBP1, NUFIP2, OCIAD1, OST4, OTOF, PI4KA, PLCL1, POLR2F, POU5F2, PPM1G, PREB, PSMC3, QPCT, RBM43, RFTN2, RPL22L1, SERPIND1, SF3B1, SH3BP1, SLC16A8, SLC30A3, SLC35F6, SNAP29, SNX17, SNX8, SPATA31H1, SPI1, STRN, TAB2, TAOK1, TCF23, TMEM145, TMEM214, TMEM258, TNIK, TRIM54, TRIOBP, UCN, ZNF512
